Gene lists read by software from the paper's tables and supplementary files (Rummagene). Names were converted to human gene symbols, whatever the organism studied; row order is not kept.

Genes (8): C4B CP CPE FUT1 HP OCA2 PC TCN1
Column: 40168_2016_222_MOESM7_ESM.xlsx-Additional_file_7-Enriched_group_s_C_Control_P_Prehypertension_H_Hypertension

Paper: PMC5286796
